Gene lists read by software from the paper's tables and supplementary files (Rummagene). Names were converted to human gene symbols, whatever the organism studied; row order is not kept.

Genes (456): A2M, ABCB1, ABCC1, ACTN4, AIFM1, AKT1, ANGPT1, ANGPT2, ANPEP, ANXA6, AP2A1, APAF1, APC, APOA1, APP, AREG, ATF2, ATP5PD, AXIN1, BAD, BAK1, BAX, BBC3, BCAR1, BCL10, BCL2, BCL2L1, BCL2L14, BCL2L2, BDNF, BID, BIK, BIRC3, BIRC5, BMP2, BMP4, CA12, CALD1, CASP10, CASP3, CASP8, CASP9, CAT, CAV1, CCN2, CCND1, CCND2, CCND3, CCNE1, CCNE2, CD34, CD44, CD82, CD9, CDC42, CDH1, CDH11, CDH13, CDH2, CDK2, CDKN1A, CDKN1B, CDKN1C, CDKN2A, CDKN2B, CEBPA, CEBPB, CFLAR, CGA, CHI3L1, CLDN4, CLU, CMA1, CNTF, COL1A1, COL1A2, COL4A1, COL6A1, COMT, CP, CRADD, CREB1, CREBBP, CRIM1, CRLF1, CTCF, CTNNA1, CTNNB1, CTSB, CTSL, CXCL1, CXCL12, CXCL5, CXCL6, CXCL8, CXCR4, CYCS, CYP19A1, CYP1B1, CYP2A6, CYP2B6, CYP2D6, DAG1, DAPK1, DCC, DDIT3, DFFB, DHH, DIABLO, DIRAS3, DLK1, DLL1, DLX2, DNMT1, DNMT3A, DNMT3L, DSG2, EDN1, EGF, EGFR, EGR1, EGR2, EPHA7, EPHX1, ERBB2, ERBB3, ERBB4, EREG, ERVW-1, ESR1, ESR2, ETS1, ETS2, ETV4, F2R, F3, FADD, FAS, FASLG, FFAR3, FGF2, FGF4, FGF7, FGF8, FGF9, FGFR1, FGFR2, FLT1, FLT4, FMO1, FMO5, FN1, FOS, FOSB, FOXA2, FOXM1, FUT1, FYN, FZD1, GADD45A, GAP43, GAS6, GDNF, GFAP, GJA5, GJB1, GJB2, GLI1, GLI2, GLI3, GLI4, GLIS2, GPC3, GPX1, GRB2, GSTM3, GSTP1, HAS2, HBEGF, HDAC1, HDGF, HGF, HHIP, HIF1A, HLA-C, HMGB1, HMMR, HNF1A, HP, HPSE, HRAS, HSP90AA1, HSPA1A, HSPB1, HTR2B, HTRA2, IFNG, IGF1, IGF2, IGF2R, IGFBP2, IGFBP6, IGFBP7, IHH, IL10, IL1A, IL1B, IL6, IL6R, IL6ST, ILK, INSL6, IQGAP1, IQGAP2, ITGA1, ITGA2, ITGA5, ITGA6, ITGAV, ITGB1, ITGB3, ITGB4, ITGB5, JAG1, JUN, JUNB, JUND, JUP, KDR, KISS1R, KIT, KITLG, KRAS, KRT19, L1CAM, LAMA1, LAMA4, LHCGR, LIF, LYVE1, MAD2L1, MAF, MAP3K8, MAPK14, MBD2, MDK, MDM2, MECP2, MET, MKI67, MLH1, MMP13, MMP2, MMP7, MMP9, MPZ, MUC1, MUC2, MYC, MYCN, MYF5, NAT1, NCAM1, NCOR1, NDRG2, NEO1, NES, NF1, NF2, NFATC2, NFKB1, NGF, NGFR, NME1, NOS1, NOS2, NOS3, NOTCH1, NPDC1, NQO1, NR2F2, NRAS, NRG1, NRG2, NRG3, NRL, NRP1, NTF4, OMG, PAK1, PARP1, PAX3, PDGFRA, PDPN, PECAM1, PERP, PGR, PIDD1, PIK3CA, PIK3R1, PINX1, PLAAT4, PLAT, PLAU, PLAUR, PLG, PMAIP1, PMP22, POU3F1, PPARG, PPM1D, PPP1R13B, PRKCA, PRNP, PROK1, PROX1, PSMD10, PTCH1, PTCH2, PTEN, PTGS2, PTH1R, PTK2, PTPN11, PVR, RAC1, RAF1, RARA, RARB, RARRES1, RARRES2, RASA1, RASGRF1, RASSF1, RASSF2, RASSF3, RASSF4, RASSF5, RB1, RBM5, REST, RET, RHOA, RHOB, RHOC, RIN2, RLN1, ROBO1, ROBO2, ROBO3, ROBO4, ROCK1, RPLP0, RXRA, S100A6, S100B, SCGB3A1, SDC1, SDHB, SERPINB2, SERPINE1, SFN, SHC1, SHH, SLIT1, SLIT2, SLIT3, SMO, SNAI1, SNAI2, SNCG, SNRPN, SOCS1, SOD1, SOD2, SOS1, SOX10, SOX4, SPARC, SPP1, SRC, ST6GAL1, STAT3, STK11, STMN1, STMN2, STMN3, STMN4, SUFU, SULT1A1, SULT2B1, TAGLN, TBP, TBXA2R, TCF19, TCF3, TERT, TGFA, TGFB1, TGFB2, TGFB3, THBD, THBS1, THRA, THRB, TIAM1, TIMP1, TIMP2, TIMP3, TIMP4, TM4SF4, TMSB4X, TNC, TNF, TNFRSF10A, TNFRSF10B, TNFRSF10C, TNFRSF10D, TNFRSF1A, TNFRSF1B, TNFRSF25, TNFRSF6B, TOM1, TOP2A, TP53, TP53BP2, TP53I3, TP73, TPM1, TRADD, TSC22D1, TUBB, TWIST1, TXN, UBE3A, UGT1A1, UHMK1, USP7, VASP, VCL, VEGFA, VEGFB, VEGFC, VEGFD, VEZF1, VIM, VTN, WNT2, WNT2B, WNT5A, WT1, WWOX, XIAP, ZBTB17, ZMYND10, ZYX
Column: 1476-4598-3-20-S1.xls-Feuil1-Supplementary_Information
Caption: first quantified the mRNA expression level of the 489 genes (see list in annex; **Additional file 1**)  Additional file 1Additional file 1  Click here for file

Genes (74): AIFM1, ANPEP, ARHGAP24, BBC3, BCL2L2, CD28, CRADD, CXCL12, DDIT3, DFFA, DIRAS3, DLX2, EGFR, EGR2, ENO4, ETV4, FASLG, FGF7, FLT1, FLT4, FOSL1, FOXA2, GLIS1, HMMR, HNF1A, HSP90AA1, KDR, KIT, KITLG, LYVE1, MDK, MET, MT-CO2, NME1, NTF4, PECAM1, PIDD1, PLAT, PMAIP1, PRKCA, PTK2, PTPN11, PYCARD, RASA1, RHOA, RHOB, RHOC, SERPINB2, SERPINE1, SNAI1, SNCG, SOCS1, STK11, STK38L, STMN2, STMN3, STMN4, TCF3, TEK, TF, TNC, TNFRSF10A, TNFRSF10B, TNFRSF10C, TNFRSF10D, TNFRSF1A, TNFRSF1B, TNFRSF25, TNFRSF6B, TNFSF10, TP53BP2, TPSAB1, VEGFD, ZMYND10
Column: 1476-4598-3-20-S1.xls-Feuil1-Unnamed_1
Caption: first quantified the mRNA expression level of the 489 genes (see list in annex; **Additional file 1**)  Additional file 1Additional file 1  Click here for file

Genes (11): CMA1, DHH, ERBB3, ITGB4, L1CAM, MPZ, PTCH2, RASSF2, S100B, SOX10, TIMP4
Column: 1476-4598-3-20.nxml--GENES
Caption: Twelve (92.**3**)  List of the significantly down-regulated genes in the MPNSTs relative to the plexiform neurofibromasITGB4CMA1L1CAMMPZDHHS100BERBB3PTCH2RASSF2TPSBSOX10TIMP4

Paper: PMC493279
